Paper: PMC12195531
Gene lists read by software from the paper's tables and supplementary files (Rummagene). Names were converted to human gene symbols, whatever the organism studied; row order is not kept.

Column: medicina-61-01032.nxml-Table_2-Unnamed_0
Genes (22): FBXW7 PIK3CA NRAS ERBB3 PTEN SMAD4 ERBB2 BRCA2 TERT EGFR CTNNB1 BRAF HRAS KIT TP53 FGFR1 BCOR KRAS POLE MAP2K1 IDH1 ROS1
